Paper: PMC3544904
Gene lists read by software from the paper's tables and supplementary files (Rummagene). Names were converted to human gene symbols, whatever the organism studied; row order is not kept.

Column: pone.0052239.s001.xlsx-Table_S2_Utah_Family_CNVs-Gene
Caption: 91 kb. The genomic locations of these CNVs are shown in Table S2 in **File S1**  Supplemental data Tables S1–S4. Table S1. TaqMan assays used for CNV confirmation. Genomic coordinates and assay names for all TaqMan assays used for CNV confirmation. All coordinates are shown using hg19 coordinates. Table S2. CNVs identified in Utah ASD families. The chromosomal locations and copy number status of all CNVs identified in Utah ASD families are shown. If CNVs had been observed in previous studies, the references are given below the table. Table S3. Literature CNVs. Chromosomal coordinates (hg19), source, and probe coverage on the custom Illumina array for each literature CNV characterized in this study. Table S4. CNVs identified using probes for sequence variants identified in Utah ASD families. Chromosome coordinates, TaqMan validation status, and copy number status for all CNVs identified using probes to sequence variants identified in Utah ASD families are shown. For one CNV the single TaqMan assay that was used failed PCR quality control.(XLSX)  Click here for additional data file
Genes (77): CDH13, ZMIZ1, FHIT, ANKRD26, CTNNA3, SF3A1, TRDN, MS4A1, LIPC, MICAL2, RYR2, CALN1, GAREM1, SEMA6D, GUCA1A, CHPT1, ATXN7, AKT3, RYR3, MEGF11, PTEN, THSD7A, PTCHD4, MIPOL1, CSMD1, GPC5, DNAH14, LHFPL6, ZNF385D, STXBP5, ARHGEF3, DKK3, AGAP1, PEX14, PREX1, PRKCE, TMC1, LINGO2, NRG3, PTPN1, AKAP6, FAM184A, SPATA16, CDH18, CNTN3, ACSL1, CCZ1B, RALYL, FSTL4, SLC16A12, GPC6, VRK2, FIRRM, SHISAL1, KHDRBS2, TNIK, PABPC4L, NPAS3, MACROD2, PDE4D, KDM4C, AJAP1, ATXN7L1, PLEKHA6, ACSS3, KCNC2, USH2A, ITGB1, NRG1, ETV1, TMPRSS2, KRTAP2-4, VPS13B, PTPRQ, PXDNL, PMEPA1, PPARG
